Source: Rummagene, which extracts columns of genes from supplementary tables. Genes are given as human symbols even where the study used another organism, and not in the table's order.

Genes (491): ACVR1C ACVR2A ACVR2B ANGPT1 ANGPT4 ARG2 B2M BECN1 BID BMPR1A BMPR1B BMPR2 BST2 C3 C5 CALR CANX CARD11 CASP3 CCL1 CCL11 CCL13 CCL14 CCL15 CCL16 CCL17 CCL18 CCL19 CCL2 CCL20 CCL21 CCL22 CCL23 CCL24 CCL25 CCL26 CCL27 CCL28 CCL3 CCL4 CCL5 CCL7 CCL8 CCN1 CCR1 CCR10 CCR3 CCR4 CCR5 CCR6 CCR7 CCR8 CD14 CD19 CD1A CD1B CD1C CD1D CD1E CD209 CD244 CD247 CD28 CD3D CD3E CD3G CD4 CD40 CD40LG CD48 CD70 CD72 CD74 CD79A CD79B CD81 CD86 CD8A CD8B CDH1 CELA1 CHIT1 CHUK CIITA CKLF CLEC4M CMA1 CR2 CRP CSF1R CSRP1 CTLA4 CTSB CTSE CTSG CTSS CX3CL1 CX3CR1 CXCL1 CXCL10 CXCL11 CXCL12 CXCL13 CXCL14 CXCL16 CXCL17 CXCL2 CXCL3 CXCL5 CXCL6 CXCL9 CXCR4 CXCR6 CYBB CYLD DAXX DDX17 DES DHX58 DLL4 ECD EDN1 EDN2 EDN3 ERAP1 ERAP2 F2R F2RL1 FAS FASLG FCER1G FCGR2B FCGR3A FCGRT FCN2 FGF10 FGF2 FGFR1 FGFR2 FGFR3 FGFR4 FGFRL1 FLT1 FLT3 FLT4 FURIN GNLY GRAP2 GRN GZMB HCK HGF HSP90AA1 HSPA1A ICAM1 ICAM2 ICOS IDO1 IFI30 IFIH1 IFITM1 IFNA1 IFNA10 IFNA14 IFNA16 IFNA2 IFNA21 IFNA5 IFNA6 IFNA7 IFNAR1 IFNAR2 IFNB1 IFNE IFNG IFNGR1 IFNGR2 IFNK IFNW1 IGF1R IGF2R IKBKB IKBKE IKBKG IL10 IL10RA IL10RB IL11 IL11RA IL12A IL12B IL12RB1 IL12RB2 IL13 IL13RA1 IL13RA2 IL15 IL15RA IL16 IL17C IL17D IL17F IL17RA IL17RC IL17RD IL17RE IL18 IL18R1 IL18RAP IL1A IL1B IL1R1 IL1R2 IL1RAP IL1RN IL2 IL20 IL20RA IL20RB IL21 IL21R IL22 IL22RA1 IL23A IL23R IL24 IL25 IL26 IL27 IL27RA IL2RA IL2RB IL2RG IL3 IL31 IL31RA IL32 IL33 IL33R IL34 IL36R IL38 IL3RA IL4R IL5 IL5RA IL6 IL6R IL6ST IL7 IL7R IL9 IL9R INSR IREB2 IRF1 IRF3 IRF5 IRF7 IRF9 ITGAL ITGAV ITGB2 ITK KDR LBP LCK LCP2 LEP LEPR LIFR LILRB3 LIMS1 LMBR1 LPA LRP1 LTA LTBP1 LTBR MALT1 MAP3K14 MAP3K8 MARCO MET MICA MICB MIF MLNR MMP12 MMP9 MPL MR1 MSR1 MUC4 MUC5AC NCR1 NFAT5 NFATC1 NFATC2 NFATC3 NFATC4 NFKB1 NFKBIA NFKBIB NFKBIE NFKBIZ NFYA NFYB NFYC NOD1 NOD2 NOS1 NOS2 NRP1 NRP2 OGFR OLR1 PDCD1 PDGFRA PDGFRB PDIA2 PDIA3 PGLYRP1 PGLYRP2 PGLYRP3 PGLYRP4 PLA2G2A PLAAT4 PLAU PLAUR PPARG PPBP PPIA PRF1 PROCR PSMB8 PSME1 PSME3 PTAFR PTGS2 PTK2 PTPRC PTX3 RAC2 RARA RARB RARG RBP5 REG3G RELA RELB RFX5 RIGI ROBO1 ROBO2 ROBO3 RXFP1 S100A1 S100A10 S100A11 S100A12 S100A13 S100A14 S100A2 S100A3 S100A5 S100A6 S100A7 S100A7A S100A8 S100A9 S100B S100P S100Z S1PR1 S1PR2 SAA1 SAA2 SDC1 SDC2 SDC3 SDC4 SEMA3A SEMA3C SEMA3D SEMA3E SEMA3F SEMA3G SEMA4A SEMA4B SEMA4C SEMA4D SEMA4F SEMA4G SEMA5A SEMA5B SEMA6A SEMA6B SEMA6C SEMA6D SEMA7A SKIC2 SLIT1 SLIT2 SLPI SOCS1 SOCS3 SOD1 SORT1 SP1 SSTR1 SSTR2 STAT1 STAT3 SYK TACR1 TAFA1 TAFA2 TAFA3 TAFA4 TANK TAP1 TAP2 TAPBP TAPBPL TCF7L2 TEC TEK TGFB1 TGFBR1 TGFBR2 TGFBR3 THBS1 THRA THRB TIE1 TK2 TLR1 TLR2 TLR3 TLR4 TLR7 TLR8 TNF TNFAIP3 TNFRSF10A TNFRSF10B TNFRSF10D TNFRSF11A TNFRSF11B TNFRSF12A TNFRSF13B TNFRSF14 TNFRSF17 TNFRSF18 TNFRSF19 TNFRSF1A TNFRSF21 TNFRSF25 TNFRSF4 TNFRSF8 TNFRSF9 TNFSF10 TNFSF11 TNFSF12 TNFSF13 TNFSF13B TNFSF14 TNFSF15 TNFSF18 TNFSF4 TNFSF8 TNFSF9 TRAF3 TRIM22 TRIM27 TRIM5 TRPC4AP UBR1 UBXN1 ULBP1 ULBP2 VCAM1 VEGFA VIM VTN WNT5A XCL1 XCR1 ZAP70 ZC3HAV1
Column: Table_5.XLSX-TCGA-symbol
Caption: reported by Azizi et al. (Figure 7C) and Garvan et al. (Figure 7D and **Supplementary Table 5**)  Single-cell annotation results by Azizi and Garvan  Click here for additional data file

Genes (617): ACO2 ACVR2A ACVR2B ADA AIM2 ALAS1 ALCAM AMIGO2 ANGPT1 ANGPT2 ANGPT4 AOC3 ARG1 ARG2 B2M BATF3 BCAM BCAN BECN1 BGN BID BMPR1A BMPR1B BMPR2 BST2 C3 C5 CADM1 CADM3 CADM4 CALR CANX CASP1 CASP3 CASP4 CCL1 CCL11 CCL13 CCL16 CCL17 CCL18 CCL19 CCL2 CCL20 CCL21 CCL22 CCL23 CCL24 CCL25 CCL27 CCL3 CCL5 CCL7 CCL8 CCR1 CCR10 CCR2 CCR3 CCR4 CCR5 CCR6 CCR7 CCR8 CD14 CD19 CD1A CD1B CD1C CD1D CD1E CD200 CD209 CD22 CD244 CD247 CD28 CD34 CD3D CD3E CD3G CD4 CD40 CD40LG CD44 CD48 CD68 CD70 CD72 CD74 CD79A CD79B CD80 CD81 CD86 CD8A CD8B CDH1 CDH2 CDH3 CEACAM1 CEACAM21 CEACAM3 CEACAM4 CEACAM5 CEACAM6 CEACAM7 CEACAM8 CERK CHIT1 CHL1 CHUK CIITA CKLF CLEC4E CLEC4M CLEC7A CLTC CMA1 COX5A CR1 CR2 CRADD CRP CSF1R CSRP1 CTLA4 CTNNB1 CTSB CTSE CTSG CTSS CTSV CX3CL1 CX3CR1 CXCL1 CXCL10 CXCL11 CXCL12 CXCL13 CXCL14 CXCL2 CXCL3 CXCL5 CXCL6 CXCL9 CXCR4 CXCR6 CYBA CYBB CYLD DAXX DDR1 DDR2 DDX17 DDX60 DES DHX58 DKK2 DSCAM DSTYK ECD ECM1 ECM2 EDN1 EDN2 EDN3 EED EFEMP1 EFEMP2 EFNA1 EFNA3 EFNA4 EFNA5 EFNB1 EFNB2 EFNB3 EGR1 EPHA1 EPHA2 EPHA3 EPHA4 EPHA5 EPHA7 EPHB1 EPHB2 EPHB3 EPHB4 EPHB6 ERAP1 ERAP2 F11R F2R F2RL1 FADD FAP FAS FASLG FCER1G FCGR2B FCGR3A FCGRT FCN2 FGF2 FGFR1 FGFR2 FGFR3 FGFR4 FLT1 FLT3 FLT4 FURIN G6PD GAPDH GFI1 GNLY GPC1 GRAP2 GRN GZMA GZMB GZMK HCK HGF HPRT1 HSP90AA1 HSPA1A ICAM1 ICAM2 ICAM3 ICAM4 ICAM5 ICOS ICOSLG IDH1 IDH3A IDO1 IFIH1 IFIT1 IFIT2 IFIT3 IFITM1 IFNA10 IFNA14 IFNA16 IFNA2 IFNA21 IFNA5 IFNA7 IFNAR1 IFNAR2 IFNB1 IFNG IFNGR1 IFNGR2 IFNW1 IGF1R IGF2R IKBKB IKBKE IKBKG IKZF1 IL10 IL10RA IL10RB IL11 IL11RA IL12A IL12B IL12RB1 IL12RB2 IL13 IL13RA1 IL13RA2 IL15 IL15RA IL16 IL17RA IL17RC IL18 IL18R1 IL18RAP IL1A IL1B IL1R1 IL1R2 IL1RAP IL1RN IL2 IL20RA IL21 IL21R IL22 IL22RA1 IL23A IL24 IL25 IL26 IL27RA IL2RA IL2RB IL2RG IL3 IL32 IL33 IL33R IL36R IL3RA IL4R IL5 IL5RA IL6 IL6R IL6ST IL7 IL7R IL9 IL9R INSR IRAK1 IRAK3 IREB2 IRF1 IRF2 IRF3 IRF4 IRF5 IRF6 IRF7 IRF8 IRF9 ITGAE ITGAL ITGAM ITGAV ITGAX ITGB2 ITK JAM2 JAM3 KDR KIT L1CAM LAG3 LBP LCK LCP2 LDHA LEP LEPR LIFR LILRB3 LIMS1 LPA LRP1 LRRK1 LTA LTBP1 LTBR LUM LY75 LY96 MADCAM1 MALT1 MAP3K14 MAP3K8 MARCO MCAM MET MICA MICB MIEF1 MIF MITF MLNR MMP1 MMP11 MMP12 MMP13 MMP14 MMP15 MMP19 MMP2 MMP20 MMP28 MMP3 MMP7 MMP8 MMP9 MPL MR1 MSR1 MUC4 MUC5AC MYD88 NAIP NCAM1 NCAM2 NCAN NDUFS3 NFAT5 NFATC1 NFATC3 NFATC4 NFKB1 NFKBIA NFKBIB NFKBIE NFYA NFYB NFYC NKIRAS2 NKRF NLRP1 NLRP3 NOD1 NOD2 NOS1 NOS2 NOTCH1 NOTCH2 NRCAM NRP1 NRP2 OGDHL OGFR OLR1 P4HA1 P4HA2 P4HB PDCD1 PDCD1LG2 PDGFRA PDGFRB PDIA2 PDIA3 PECAM1 PGK1 PGLYRP1 PGLYRP4 PLA2G2A PLAU PLAUR PLOD1 PLOD2 PLOD3 POLR1B POLR2A PPARG PPARGC1A PPBP PRF1 PROCR PSMB10 PSMB8 PSMB9 PSME1 PSME2 PSME3 PTAFR PTEN PTGS2 PTK2 PTPRC PTX3 PYCARD RAC2 RARA RARB RARG RELA RELB RFX5 RIGI ROBO1 ROBO3 RPLP0 S100A1 S100A10 S100A11 S100A12 S100A13 S100A14 S100A2 S100A3 S100A5 S100A6 S100A8 S100A9 S100B S100P S1PR1 S1PR2 SDC1 SDC2 SDC3 SDC4 SELL SEMA3A SEMA3B SEMA3C SEMA3D SEMA3E SEMA3F SEMA3G SEMA4A SEMA4C SEMA4D SEMA4F SEMA4G SEMA5A SEMA6A SEMA6B SEMA6C SEMA6D SEMA7A SIX2 SKIC2 SLAMF1 SLAMF7 SLIT1 SLIT2 SLPI SMAD3 SMAGP SMURF2 SOCS1 SOCS3 SOD1 SORT1 SP1 SPI1 SPN SSTR1 SSTR2 STAT1 STAT3 SYK TACR1 TANK TAP1 TAP2 TAPBP TAPBPL TCF4 TCF7L2 TEC TEK TGFB1 TGFBR1 TGFBR2 TGFBR3 THBS1 THRA THRB TICAM1 TIE1 TIMP1 TIMP2 TIMP3 TIMP4 TK2 TLR1 TLR2 TLR3 TLR4 TLR5 TLR6 TLR7 TLR8 TNF TNFAIP3 TNFRSF10B TNFRSF10C TNFRSF10D TNFRSF11A TNFRSF11B TNFRSF12A TNFRSF13B TNFRSF14 TNFRSF17 TNFRSF1A TNFRSF1B TNFRSF21 TNFRSF25 TNFRSF4 TNFRSF6B TNFRSF8 TNFRSF9 TNFSF10 TNFSF11 TNFSF12 TNFSF13 TNFSF14 TNFSF15 TNFSF18 TNFSF4 TNFSF8 TNFSF9 TP53 TRAF3 TRIM22 TRIM27 TRIM46 TRIM5 TRPC4AP UBXN1 ULBP1 VCAM1 VCAN VEGFA VIM VTN WNT5A XCL1 XCR1 ZAP70 ZC3HAV1
Column: Table_5.XLSX-GEO-symbol
Caption: reported by Azizi et al. (Figure 7C) and Garvan et al. (Figure 7D and **Supplementary Table 5**)  Single-cell annotation results by Azizi and Garvan  Click here for additional data file

Genes (661): ACO2 ACTB ACVR1C ACVR2A ACVR2B ADA AIM2 ALAS1 ALCAM AMIGO1 AMIGO3 ANGPT1 ANGPT2 ANGPT4 AOC3 ARG1 ARG2 B2M BATF3 BCAM BCAN BECN1 BGN BID BMPR1A BMPR1B BMPR2 BST2 C3 C5 CADM1 CADM2 CADM3 CADM4 CALR CANX CARD11 CASP1 CASP3 CASP4 CCL1 CCL11 CCL13 CCL14 CCL16 CCL17 CCL18 CCL19 CCL2 CCL20 CCL21 CCL22 CCL23 CCL24 CCL25 CCL26 CCL27 CCL28 CCL3 CCL4 CCL5 CCL7 CCL8 CCR1 CCR2 CCR3 CCR4 CCR5 CCR6 CCR7 CD109 CD14 CD19 CD1B CD1C CD1E CD200 CD200R1 CD22 CD244 CD247 CD274 CD28 CD34 CD3D CD3E CD3G CD4 CD40 CD40LG CD44 CD48 CD68 CD70 CD72 CD74 CD79A CD79B CD80 CD81 CD86 CD8A CD8B CDH1 CDH2 CDH3 CEACAM1 CEACAM16 CEACAM19 CEACAM20 CEACAM21 CEACAM3 CEACAM4 CEACAM5 CEACAM8 CELA1 CERCAM CERK CHL1 CLEC4E CLEC4M CLEC6A CLEC7A CLTC CMA1 COX5A CR1 CR2 CRADD CSF1R CSRP1 CTLA4 CTNNB1 CTSB CTSE CTSG CTSV CX3CL1 CX3CR1 CXCL1 CXCL10 CXCL11 CXCL12 CXCL13 CXCL14 CXCL16 CXCL17 CXCL2 CXCL5 CXCL6 CXCL9 CXCR4 CXCR6 CYBA CYBB CYCS CYLD DAXX DDR1 DDR2 DDX17 DDX60 DES DHX58 DKK2 DLL4 DSCAM DSTYK ECD ECM1 ECM2 EDN1 EDN2 EDN3 EED EFEMP1 EFEMP2 EFNA1 EFNA2 EFNA3 EFNA4 EFNA5 EFNB1 EFNB2 EFNB3 EGR1 EPHA1 EPHA10 EPHA2 EPHA3 EPHA4 EPHA5 EPHA6 EPHA7 EPHB1 EPHB2 EPHB3 EPHB4 EPHB6 ERAP1 ERAP2 ESAM F11R F2RL1 FAP FAS FASLG FCER1G FCGR2B FCGR3A FCGRT FCN2 FGF10 FGF2 FGFR1 FGFR2 FGFR3 FGFR4 FGFRL1 FLT1 FLT3 FLT4 FREM1 FREM2 FURIN G6PD GAPDH GNLY GPC1 GRAP2 GRN GZMA GZMB GZMK HEPACAM HGF HPRT1 HSP90AA1 HSPA1A ICAM1 ICAM2 ICAM3 ICAM4 ICAM5 ICOS ICOSLG IDH1 IFI30 IFIH1 IFIT1 IFIT2 IFIT3 IFITM1 IFNA1 IFNA10 IFNA14 IFNA2 IFNA21 IFNA5 IFNA6 IFNA7 IFNAR1 IFNAR2 IFNB1 IFNE IFNG IFNK IFNW1 IGF1R IGF2R IKBKB IKBKE IL10 IL10RA IL10RB IL11RA IL12A IL12B IL12RB1 IL13 IL13RA1 IL13RA2 IL15 IL15RA IL16 IL17C IL17D IL17F IL17RA IL17RC IL17RD IL17RE IL18BP IL18R1 IL18RAP IL1A IL1B IL1R1 IL1R2 IL1RAP IL1RN IL2 IL20RA IL20RB IL21 IL21R IL22 IL22RA1 IL23A IL24 IL25 IL26 IL27 IL2RA IL2RG IL3 IL31 IL31RA IL32 IL33 IL33R IL34 IL36R IL38 IL3RA IL4R IL5 IL5RA IL6 IL6R IL6ST IL7 IL7R IL9 IL9R INSR IRAK1 IRAK3 IREB2 IRF1 IRF2 IRF3 IRF4 IRF5 IRF6 IRF7 IRF8 IRF9 ITGAE ITGAV ITGAX ITGB2 ITK JAM2 JAM3 KDR KIT L1CAM LAG3 LBP LCK LCP2 LDHA LEP LEPR LIFR LILRB3 LIMS1 LMBR1 LPA LRP1 LRRK1 LRRK2 LTA LTBP1 LTBR LUM LY75 LY96 MADCAM1 MAP3K14 MAP3K8 MARCO MCAM MET MICA MIEF1 MIF MITF MLNR MMD2 MMP1 MMP11 MMP12 MMP13 MMP14 MMP15 MMP19 MMP2 MMP20 MMP21 MMP28 MMP3 MMP7 MMP9 MR1 MSR1 MUC4 MUC5AC MYD88 NAIP NCAM1 NCAM2 NCAN NCR1 NDUFS3 NFAT5 NFATC1 NFATC2 NFATC3 NFKB1 NFKBIA NFKBIB NFKBIZ NFYA NFYC NKIRAS1 NKIRAS2 NKRF NLRC3 NLRC4 NLRP1 NLRP10 NLRP12 NLRP13 NLRP2 NLRP3 NLRP4 NLRP6 NLRP7 NLRP8 NLRP9 NOD1 NOD2 NOS1 NOS2 NOTCH1 NOTCH2 NRCAM NRP1 NRP2 OGDHL OGFR P4HA1 P4HA2 P4HB PDCD1 PDCD1LG2 PDGFRA PDGFRB PDIA2 PECAM1 PGK1 PGLYRP1 PGLYRP3 PGLYRP4 PLA2G2A PLAU PLAUR PLOD1 PLOD2 PLOD3 POLR2A PPARG PPARGC1A PPBP PPIA PRF1 PROCR PSMB10 PSMB8 PSMB9 PSME1 PSME2 PSME3 PTAFR PTEN PTGS2 PTK2 PTPRC PTX3 PYCARD PYDC1 RAC2 RARA RARB RARG RBP5 REG3G RELA RELB RFX5 RIGI ROBO1 ROBO2 ROBO3 RPL19 RPLP0 RXFP1 S100A10 S100A11 S100A12 S100A13 S100A14 S100A2 S100A3 S100A5 S100A6 S100A7 S100A7A S100A8 S100A9 S100B S100P S100Z S1PR1 S1PR2 SAA1 SAA2 SDC1 SDC2 SDC3 SDC4 SDHA SDK1 SELL SEMA3A SEMA3B SEMA3C SEMA3D SEMA3E SEMA3F SEMA3G SEMA4A SEMA4B SEMA4C SEMA4D SEMA4F SEMA4G SEMA5A SEMA5B SEMA6A SEMA6B SEMA6C SEMA6D SEMA7A SIX2 SKIC2 SLAMF1 SLAMF7 SLIT1 SLIT2 SLPI SMAD3 SMAGP SMURF2 SOCS1 SOCS3 SOD1 SORT1 SP1 SPI1 SPN SSTR1 STAT1 STAT3 SYK TACR1 TANK TAP1 TAP2 TAPBP TAPBPL TCF4 TCF7L2 TEC TEK TGFB1 TGFBR1 TGFBR2 TGFBR3 THBS1 THRA THRB TICAM1 TICAM2 TIE1 TIMP1 TIMP2 TIMP3 TIMP4 TK2 TLR1 TLR10 TLR2 TLR3 TLR5 TLR7 TLR8 TLR9 TNF TNFAIP3 TNFRSF10A TNFRSF10B TNFRSF10C TNFRSF10D TNFRSF11A TNFRSF11B TNFRSF12A TNFRSF13B TNFRSF13C TNFRSF14 TNFRSF17 TNFRSF18 TNFRSF19 TNFRSF1A TNFRSF1B TNFRSF21 TNFRSF25 TNFRSF4 TNFRSF6B TNFRSF8 TNFRSF9 TNFSF10 TNFSF11 TNFSF13 TNFSF13B TNFSF14 TNFSF15 TNFSF18 TNFSF4 TNFSF9 TP53 TRAF3 TRIM27 TRIM46 TRIM5 TRIM69 TRPC4AP UBR1 UBXN1 VCAM1 VCAN VEGFA VIM VTN WNT5A XCL1 XCR1 ZAP70 ZC3HAV1
Column: Table_5.XLSX-Metabric-symbol
Caption: reported by Azizi et al. (Figure 7C) and Garvan et al. (Figure 7D and **Supplementary Table 5**)  Single-cell annotation results by Azizi and Garvan  Click here for additional data file

Genes (158): A2M ADIPOQ AGTR1 AHNAK ALB ANGPTL4 AR BMPR1B BMPR2 C3 CANX CCL19 CCL2 CCL21 CCL5 CCN1 CCN2 CCR5 CD320 CD3E CD4 CD48 CD74 CD79A CD8A CDH1 CGA CHGA CHGB CHIT1 CIITA CLEC11A CRABP2 CRIM1 CSF2RB CTSS CX3CL1 CXCL12 CXCL9 CYBB EGFR ELN ERAP1 ESR1 F2R FABP4 FGF10 FOS GHR GREM1 HLA-DOA HLA-DPA1 HLA-DPB1 HLA-DQA1 HLA-DQA2 HLA-DQB1 HLA-DRA HLA-DRB1 HRAS IGF1R IL10RA IL16 IL2RB IL2RG IL33 IL6ST IL7R INHBA INPP5D IRF3 ITGAV ITK JUN JUND KITLG LCK LEP LEPR LIFR LTB LTBP2 LTBP4 LYZ MAP2K2 MET MIF MSR1 NENF NFAT5 NFATC4 NFKBIB NGFR NR2F6 NR3C1 NR4A1 NTS OBP2B OGN OXTR PCSK1 PDGFRA PI15 PI3 PIK3CD PIK3R1 PLXNC1 PPP4C PRKCB PRLR PSMD4 PTGDS PTN PTPRC RABEP2 RAC2 RBP1 RBP4 RFXANK ROBO2 RSAD2 S100A1 S100A11 S100A13 S100A14 S100A16 S100A2 S100A6 S100A8 S100A9 S100B S1PR1 SAA1 SCG2 SCGB3A1 SEMA3C SEMA5A SHC2 SLC40A1 SLIT2 SLPI SOCS3 STAT1 STC1 SYTL1 TGFBR2 THBS1 TINAGL1 TLR4 TMPRSS6 TMSB10 TNFAIP3 TNFRSF12A TNFRSF18 TPM2 TRH TRIM22 UBR1 UBXN1
Column: Table_3.XLSX-Sheet1-gene
Caption: Supplementary Table 2. Among these genes, two (CDH1 and PIK3R1) were the marker genes (**Supplementary Table 3**)  Identification of the marker genes of each subclass in the TCGA cohort  Click here for additional data file

Paper: PMC8490889
